Paper: PMC8482494
Gene lists read by software from the paper's tables and supplementary files (Rummagene). Names were converted to human gene symbols, whatever the organism studied; row order is not kept.

Column: ao1c02991_si_001.xlsx-Table_S21-Unnamed_3
Caption: ao1c02991_si_001.xlsx
Genes (9): ATP1A2, ATP6V0C, ATP6V0D1, CNTN1, ENO2, FAIM2, KIF13B, SV2B, VGF

Column: ao1c02991_si_001.xlsx-Table_S22-Unnamed_3
Caption: ao1c02991_si_001.xlsx
Genes (54): ACTR2, ANXA2, ANXA3, APLP1, C1QA, C4BPA, CD163, COL6A1, CTSZ, EHD4, EPHA2, F13A1, FERMT3, FGG, FN1, GALNS, GAPDH, GMFG, HMGB2, HNRNPA1, HNRNPC, HSPB1, HSPG2, IDH1, ILF2, ITGB2, KHDRBS1, LGALS3, LTF, LYZ, MMP9, MNDA, MPO, NID2, NPC2, P4HB, POSTN, PPIB, PTX3, RHOG, RPL12, RPL18, RPL7A, RPS14, RPS18, S100A11, S100A8, S100A9, SERPINA3, SERPINB1, SERPINH1, SNRNP200, VIM, VTN
